Paper: PMC8416908 (part 2 of 10)
Source: Rummagene, which extracts columns of genes from supplementary tables. Genes are given as human symbols even where the study used another organism, and not in the table's order.

Column: Table_1.xlsx-DEG_ATRX-Unnamed_53
Caption: study, we select the top 10, 20, 30, 50, 100, and 150 DERs (see **Supplementary Table 1**)  Click here for additional data file
Genes (71): PRR32, RFK, PTPRA, KCNB1, ZFP69, ZNF195, HNRNPA3, DYNLRB1, FOXF2, MAOB, CCDC14, G6PC1, PVR, GCG, NIF3L1, IGDCC3, ZNF132, C6orf89, FABP12, DNER, PC, PET100, BLOC1S6, COL27A1, GLB1L2, MYPOP, NMNAT1, BTBD6, HAPSTR1, PTH, FANCL, COL24A1, LLGL2, YIF1B, MAP6, C18orf21, OTUD1, SMYD5, TPD52L3, PGGT1B, LAMTOR1, MATR3, PPP1R15B, SAT2, CLDN9, ARMC2, REM1, ZMYM1, CHRDL2, GALT, METTL8, SLC15A3, SLFN11, GLIS2, GEMIN5, WDR73, CHLSN, SLC16A14, APOBEC3G, PLTP, CRYZL1, PTGR1, MTUS1, MELTF, KAZN, PLXND1, LRRC55, CMTR2, CHFR, DAGLA, RBM28

Column: Table_1.xlsx-DEG_ATRX-Unnamed_54
Caption: study, we select the top 10, 20, 30, 50, 100, and 150 DERs (see **Supplementary Table 1**)  Click here for additional data file
Genes (60): NMNAT1, PTH, BTBD6, PET100, LLGL2, ZNF132, KIR2DS4, NSMCE2, SAT2, DYNC1I1, REEP4, UBE2Q1, MELTF, GCG, CLDN9, DYNLRB1, SLC36A2, CCDC14, AIPL1, PTGR1, ABCC1, PPP1R15B, LCN1, LVRN, PTPRA, AZU1, PLXND1, CRYZL1, RFK, NIF3L1, LIPI, TRPT1, SLC1A5, CCT6A, TPST1, RBM27, ZFP69, CMTR2, A1CF, LAMTOR1, PRICKLE3, KCNB1, SLFN11, METTL8, MLN, SLC25A16, CHRDL2, MGST2, PSMF1, NAXD, OR10V1, GLB1L2, CD300LF, IMPA2, NLRC4, ZNF195, COL27A1, C18orf21, ARMC2, FOXF2

Column: Table_1.xlsx-DEG_ATRX-Unnamed_55
Caption: study, we select the top 10, 20, 30, 50, 100, and 150 DERs (see **Supplementary Table 1**)  Click here for additional data file
Genes (57): COL27A1, SLC1A5, NMNAT1, NSMCE2, ZNF680, OR52W1, SLC25A16, BTBD6, FAM194C, KCNB1, DYNC1I1, RAB6B, LAMTOR1, GJA9, BLOC1S6, CRYZL1, ABCC1, SMYD5, RBM27, PPP1R42, YIF1B, MLN, CPSF4, CHRDL2, RBM28, SLC16A14, TP73, SLFN11, RESP18, TPST1, RAB25, ZFP69, SAT2, CD300LF, EFNA1, PHACTR3, CD36, PTGR1, PC, FOXF2, PGGT1B, CLDN9, LVRN, C1orf162, ZMYM1, SMAD7, GLB1L2, GCG, METTL8, ACAT1, CCDC14, MGST2, C18orf21, TAL2, TPD52L3, PLXND1, ZNF132

Column: Table_1.xlsx-DEG_ATRX-Unnamed_56
Caption: study, we select the top 10, 20, 30, 50, 100, and 150 DERs (see **Supplementary Table 1**)  Click here for additional data file
Genes (67): HIGD1C, CCDC149, FANCL, MED1, HCN2, PHACTR3, C18orf21, ABCC1, A1CF, TGFBR3L, FOXF2, CPSF4, SLC15A3, TP73, UBE2D2, BLOC1S6, KCNB1, CCDC146, HNRNPA3, SLC16A14, SMYD5, CRYZL1, ZNF132, ZFP69, SLFN11, EFNA1, MGST2, YIF1B, DYM, BPNT1, NMNAT1, ZMYM1, NIF3L1, SAT2, ARMC2, RAB6B, SLC25A16, RAB25, LVRN, CHLSN, OR52W1, DYNC1I1, RBM28, LLGL2, GLB1L2, PLXND1, PRICKLE3, ADGRL4, PPP1R42, PVR, FETUB, HAPSTR1, PLTP, COL27A1, CHFR, OR10V1, KAZN, SLC1A5, GALK1, PTPRA, PSMF1, CD300LF, LAMTOR1, PTGR1, PET100, TPST1, SMAD7

Column: Table_1.xlsx-DEG_ATRX-Unnamed_57
Caption: study, we select the top 10, 20, 30, 50, 100, and 150 DERs (see **Supplementary Table 1**)  Click here for additional data file
Genes (65): SMAD7, MGST2, G6PC1, CTSZ, ARHGAP27, AZU1, ZMYM1, MTUS1, NIF3L1, MATR3, ZNF132, UBE2Q1, CHRDL2, A1CF, SMYD5, GCG, MOG, DNAJC27, CLCN7, SLC25A43, DYNC1I1, METTL8, FOXF2, TPST1, CLDN9, SLC1A5, PET100, ARMC2, NSMCE2, TGFBR3L, COL27A1, NMNAT1, MELTF, LIPI, SLC25A16, CYB5R2, SLFN11, LVRN, C1orf162, ZNF680, RFK, DYNLRB1, FANCL, HCN2, TP73, CHFR, SAT2, ZNF248, BTBD6, KCNB1, PC, HNRNPA3, DNER, LIN28B, LLGL2, PTPRA, OR10P1, KAZN, PTGR1, IGDCC3, RAB25, COL24A1, IMPA2, SLC15A3, PHACTR3

Column: Table_1.xlsx-DEG_ATRX-Unnamed_58
Caption: study, we select the top 10, 20, 30, 50, 100, and 150 DERs (see **Supplementary Table 1**)  Click here for additional data file
Genes (63): MATR3, TRPT1, SLC25A16, MYPOP, PLTP, CLCN7, PVR, PPP1R15B, LLGL2, TPD52L3, OR10V1, FAM194C, CLDN9, NSMCE2, GRPEL1, ZNF132, ACAT1, LVRN, ZMYM1, NIF3L1, HS3ST3B1, HIGD1C, PET100, PGGT1B, CTSZ, KCNB1, G6PC1, ZNF680, HCN2, CCDC14, SLC25A21, SMYD5, BLOC1S6, MELTF, YIF1B, BTBD6, TP73, MTUS1, PLEKHS1, CACNG2, RAB25, TLL1, OPN1SW, SAT2, PRICKLE3, SLFN11, ARMC2, C18orf21, HAPSTR1, NMNAT1, GCG, MAP6, NLRC4, CRP, DNER, TMEM115, C1orf74, LRRC55, GLB1L2, PTGR1, FANCL, TGFBR3L, CEP55

Column: Table_1.xlsx-DEG_ATRX-Unnamed_59
Caption: study, we select the top 10, 20, 30, 50, 100, and 150 DERs (see **Supplementary Table 1**)  Click here for additional data file
Genes (64): GCG, MTUS1, BTBD6, PTGR1, IMPA2, TPST1, MATR3, ZNF132, KAZN, SLFN11, COL27A1, MGST2, ZMYM1, PTH, LAMTOR1, OTUD1, FOXF2, C18orf21, SLC25A16, HAPSTR1, SMAD7, NLRC4, NIF3L1, MED1, HAS2, CHFR, ABCC1, GALK1, DYNLRB1, LVRN, HNRNPA3, GLB1L2, GCNT1, PC, CLDN9, SLC25A21, SLC16A14, SAT2, PRICKLE3, KCNB1, HACD2, RAB25, SLC25A43, PHACTR3, DNER, PTPRA, G6PC1, KISS1, BLOC1S6, GRPEL1, HCN2, SMYD5, PET100, PPP1R15B, RBM27, C1orf162, SEL1L2, FANCL, ADH5, UBE2Q1, RAB6B, NMNAT1, RMND1, PVR

Column: Table_1.xlsx-DEG_ATRX-Unnamed_60
Caption: study, we select the top 10, 20, 30, 50, 100, and 150 DERs (see **Supplementary Table 1**)  Click here for additional data file
Genes (69): DAGLA, ETDB, SLC15A3, PSMF1, FETUB, PTPRA, G6PC1, SAT2, NAXD, RAB25, HACD2, CRYZL1, FABP12, LIN28B, LRRC55, CHFR, BLOC1S6, TPST1, MELTF, SLC25A43, HIGD1C, CCDC14, SMYD5, MGST2, LRRC52, PET100, TPST2, C18orf21, NIF3L1, LLGL2, PC, NLRC4, MYPOP, OTUD1, SLC25A16, ZFP69, LVRN, CPSF4, ABCC1, TAL2, CHRDL2, PTGR1, SMAD7, PHACTR3, H3-4, PTH, CYB5R2, NMNAT1, LAMTOR1, SLC36A2, PRICKLE3, SLFN11, BTBD6, ZNF132, TGFBR3L, PRR22, TAP2, METTL8, GCNT1, CHLSN, MLN, ZMYM1, FANCL, KCNB1, GLB1L2, YIF1B, ARMC2, IGDCC3, KAZN

Column: Table_1.xlsx-DEG_ATRX-Unnamed_61
Caption: study, we select the top 10, 20, 30, 50, 100, and 150 DERs (see **Supplementary Table 1**)  Click here for additional data file
Genes (62): RAB6B, SSNA1, TPST1, SLFN11, PSMF1, SLC36A2, SBK2, ADH5, A1CF, ZFP69, CLDN9, MGST2, CCDC149, TP73, CLCN7, AIPL1, PTPRA, METTL8, ZNF195, PPP1R15B, BLOC1S6, DNER, SAT2, RAB25, PGGT1B, RBM27, MELTF, YIF1B, SLC25A16, PVR, NMNAT1, SLC1A5, CRYZL1, PTH, ADGRL4, PRICKLE3, OR10P1, ZNF680, OR10V1, DNA2, LLGL2, KISS1, ZNF132, DAGLA, LVRN, KCNB1, ZMYM1, CD300LF, NIF3L1, FOXF2, HIGD1C, LRRC55, ARMC2, PTGR1, KRT20, CHLSN, ABCC1, MT1A, MLN, MTUS1, NSMCE2, TRPT1

Column: Table_1.xlsx-DEG_ATRX-Unnamed_62
Caption: study, we select the top 10, 20, 30, 50, 100, and 150 DERs (see **Supplementary Table 1**)  Click here for additional data file
Genes (67): PPP1R15B, HIGD1C, HAPSTR1, TPST1, AZU1, FANCL, PTGR1, CALML4, SLC25A16, KCNB1, FDPS, LRRC55, PTH, FAM184B, BEX1, LIPI, COL27A1, PLTP, MTUS1, ALK, C18orf21, TAL2, LVRN, SMAD7, KAZN, LLGL2, ZFP69, BLOC1S6, FETUB, PLXND1, CHRDL2, SLC1A5, NMNAT1, NIF3L1, PHACTR3, FAM194C, SAT2, MELTF, CD300LF, MATR3, SPACA4, GLB1L2, ARMC2, LAMTOR1, SLFN11, ZNF132, PIH1D2, ADGRL4, DNAJC27, IMPA2, NSMCE2, CHFR, DYNC1I1, DNER, ARHGAP27, NLRC4, TP73, PTPRA, GALT, ZMYM1, AIPL1, YIF1B, MGST2, C1orf74, TGFBR3L, UBE2Q1, GCNT1

Column: Table_1.xlsx-DEG_ATRX-Unnamed_63
Caption: study, we select the top 10, 20, 30, 50, 100, and 150 DERs (see **Supplementary Table 1**)  Click here for additional data file
Genes (67): ACAT1, CTSZ, GLB1L2, SLFN11, SLC1A5, PTPRA, TLL1, KCNB1, PLTP, OTUD1, HIGD1C, CCDC14, A1CF, PRMT3, REM1, RBM27, HAPSTR1, FANCL, LVRN, OR10P1, ARMC2, PET100, KIR2DS4, MATR3, MGST2, PTH, ZNF132, GGTLC2, TPST1, LIN28B, ZNF195, DNAJC27, WDR73, DNAI1, AZU1, AIPL1, APOBEC3G, UBE2Q1, PTGR1, GOLGA8R, DYNC1I1, YIF1B, NIF3L1, EFNA1, SAT2, OR52W1, ZNF680, BEX1, PPP1R42, G6PC1, C1orf162, GCG, LAMTOR1, TRPT1, SMAD7, PC, SLC15A3, DYM, ZFP69, ABCC1, ADGRL4, SLC16A14, TMEM132A, MTUS1, FABP12, KAZN, CHRDL2

Column: Table_1.xlsx-DEG_ATRX-Unnamed_64
Caption: study, we select the top 10, 20, 30, 50, 100, and 150 DERs (see **Supplementary Table 1**)  Click here for additional data file
Genes (68): A1CF, NIF3L1, FABP12, BTBD6, PTH, LRRC55, DYNC1I1, PSMF1, GLB1L2, SMYD5, ADGRL3, TGFBR3L, ADGRL4, HNRNPA3, ETDB, HAPSTR1, C18orf21, CCDC14, SLFN11, TPST1, ZNF195, WDR73, OTUD1, ZMYM1, KCNB1, CRYBB3, MELTF, GOLGA8R, ARHGAP27, SLC36A2, MGST2, LAMTOR1, SMPD1, DYNLRB1, TTC23L, NLRC4, FANCL, PHACTR3, OPN1SW, ZNF132, RMND1, PVR, LCN1, SLC16A14, HACD2, SBK2, MAP6, COL27A1, CLDN9, LIN28B, KIR2DS4, OR10V1, MATR3, HAS2, CHRDL2, ISG15, TMEM132A, FOXF2, LVRN, CHLSN, FETUB, ANKRD36C, SMAD7, APOBEC3G, RBM27, PLTP, PET100, PTPRA

Column: Table_1.xlsx-DEG_ATRX-Unnamed_65
Caption: study, we select the top 10, 20, 30, 50, 100, and 150 DERs (see **Supplementary Table 1**)  Click here for additional data file
Genes (71): YIF1B, METTL8, SPACA4, BTBD6, REM1, PRR22, SSNA1, DPP6, FAM194C, CLCN7, TRPT1, MTUS1, PPP1R42, SMAD7, GCG, KDM1A, PTPRA, OR10P1, OTUD1, G6PC1, SMYD5, HNRNPA3, CTSZ, SEL1L2, NAXD, ARMC2, ZNF132, APOBEC3G, FOXF2, NMNAT1, LLGL2, TP73, C18orf21, NSMCE2, KRT20, PHACTR3, SLC25A21, NIF3L1, TGFBR3L, SMYD1, TPD52L3, BLOC1S6, CHMP4B, GLB1L2, SLC16A14, KCNB1, HAPSTR1, COL27A1, SEMA4D, CMTR2, SH3RF3, MATR3, CCDC149, C6orf89, SLC36A2, ADH5, MLN, SETBP1, HIGD1C, PC, TAL2, PTGR1, MGST2, CCDC14, TGM4, H3-4, CLDN9, DNER, ZMYM1, LCN1, KIR2DS4

Column: Table_1.xlsx-DEG_ATRX-Unnamed_66
Caption: study, we select the top 10, 20, 30, 50, 100, and 150 DERs (see **Supplementary Table 1**)  Click here for additional data file
Genes (61): DYM, CALML4, CRYZL1, FOXF2, NMNAT1, ABCC1, MLN, MGST2, KDM1A, KCNB1, HNRNPA3, MAP6, TKTL1, NSMCE2, WDR73, AIPL1, ZMYM1, TPST1, C18orf21, OR10P1, ZNF195, FABP12, KISS1, CMTR2, INTS4, NAXD, SBK2, DYNLRB1, FANCL, LVRN, APOBEC3G, SLC36A2, GLB1L2, CTSZ, SLC25A16, COL24A1, PKHD1, DNER, ADH5, LLGL2, CHRDL2, MAOB, SMAD7, H3-4, FAM194C, TRPT1, PVR, ADGRL4, SAT2, CLDN9, PTH, TP53INP2, NIF3L1, PCDHB7, OR2B11, PTPRA, TP73, NLRC4, KAZN, SLFN11, BLOC1S6

Column: Table_1.xlsx-DEG_ATRX-Unnamed_67
Caption: study, we select the top 10, 20, 30, 50, 100, and 150 DERs (see **Supplementary Table 1**)  Click here for additional data file
Genes (64): ARHGAP27, HCN2, UBE2D2, PSMF1, PRICKLE3, GLB1L2, GGTLC2, PTH, OR10P1, HAS2, MTUS1, FBXO40, SMAD7, FOXF2, PTPRA, ALK, CLDN9, SLC15A3, SPACA4, METTL8, MATR3, COL24A1, NLRC4, TP73, LIPI, KRT20, ADGRL3, OTUD1, DNER, FANCL, LAMTOR1, IRF3, COL27A1, TPST1, KISS1, SLC36A2, HNRNPA3, PLXND1, HACD2, SLC25A16, CACNG2, CRYZL1, ABCC1, MSS51, KIR2DS4, ZNF195, C18orf21, ARMC2, ZMYM1, TAL2, ZFP69, CBFA2T2, YIF1B, TGFBR3L, PTGR1, SLC16A14, SLC1A5, UBE2Q1, MGST2, SAT2, APOBEC3G, SEMA4D, PET100, CMTR2

Column: Table_1.xlsx-DEG_ATRX-Unnamed_68
Caption: study, we select the top 10, 20, 30, 50, 100, and 150 DERs (see **Supplementary Table 1**)  Click here for additional data file
Genes (71): SLC25A16, PVR, MSS51, PEX5, PLTP, MLN, OR2B11, TPST1, ADGRL4, EFCAB8, REM1, ETDB, PET100, SMYD5, CLDN9, CHFR, CD300LF, GGTLC2, NPAS3, PHACTR3, PSMF1, CMTR2, ZW10, ABCC1, HCN2, NMNAT1, GALT, SYTL3, SMAD7, ARMC2, TRPT1, KCNB1, LAMTOR1, CCDC14, OR52W1, SBK2, SLC36A2, OR10P1, ZMYM1, PTPRA, C18orf21, NIF3L1, FAM194C, KIR2DS4, FABP12, FBXO40, MGST2, METTL8, TP73, ZFP69, SLC16A14, PPP1R15B, SPNS2, CTSZ, ZNF680, NUSAP1, YIF1B, CLCN7, ZNF132, HAPSTR1, CRYZL1, COL27A1, HNRNPA3, KRT20, STUB1, FANCL, SLC15A3, PRICKLE3, TAL2, SEMA4D, LRRC55

Column: Table_1.xlsx-DEG_ATRX-Unnamed_69
Caption: study, we select the top 10, 20, 30, 50, 100, and 150 DERs (see **Supplementary Table 1**)  Click here for additional data file
Genes (63): ZMYM1, KRT20, METTL8, OR10P1, NLRC4, SLC25A43, CCDC54, GCG, MAPK13, MTUS1, HAPSTR1, PRICKLE3, PTGR1, DNER, MELTF, SLC25A21, NAXD, MRGPRD, RPS6, CLDN9, MED1, STUB1, FABP12, SLC1A5, NMNAT1, ACAT1, OTUD1, OR10V1, LIPI, CHRDL2, TP73, WDR73, MATR3, HIGD1C, PTH, CLCN7, C6orf89, SLC22A4, A1CF, GLB1L2, MLN, NIF3L1, PET100, SMAD7, PTPRA, OR2B11, PLA2G4E, ARMC2, FOXF2, SMYD5, SLC36A2, HS3ST3B1, ADH5, CCDC14, LVRN, C18orf21, SLC16A14, CRYZL1, YIF1B, LAMTOR1, HAS2, FBXO40, PPP1R15B

Column: Table_1.xlsx-DEG_ATRX-Unnamed_70
Caption: study, we select the top 10, 20, 30, 50, 100, and 150 DERs (see **Supplementary Table 1**)  Click here for additional data file
Genes (63): APOBEC3G, CD300LF, PTGR1, ACAT1, DYM, MS4A2, IMPA2, ZNF195, GOLGA8R, LRRC55, COL24A1, TRPT1, CCDC14, PHACTR3, ZMYM1, MELTF, PLTP, SLC16A14, TGFBR3L, RMND1, KIR2DS4, MAOB, LIN28B, MYPOP, ADH5, SMYD5, TMCC3, SLC36A2, CRYZL1, GDPD1, ANKIB1, SLC25A16, PC, LVRN, MGST2, POU2F2, MTUS1, CYB5R2, PTH, HAS2, TAL2, MLN, FOXF2, BPNT1, SLC25A21, HAPSTR1, HCN2, SBK2, CLCN7, NSMCE2, ZNF132, INTS4, PSMF1, IGDCC3, RAB25, WDR73, FABP12, SUMO3, FANCL, OTUD1, H3-4, COL27A1, RAB6B

Column: Table_1.xlsx-DEG_ATRX-Unnamed_71
Caption: study, we select the top 10, 20, 30, 50, 100, and 150 DERs (see **Supplementary Table 1**)  Click here for additional data file
Genes (61): DNAJC27, TAL2, MELTF, NSMCE2, MTUS1, SLC15A3, NAV1, NLRC4, PET100, GCG, CCDC14, GCNT1, SLC36A2, CHFR, UBE2Q1, RAB25, OTUD1, CMTR2, A1CF, DYNC1I1, C18orf21, MGST2, YIF1B, MAOB, NIF3L1, PRICKLE3, PVR, LVRN, SEMA4D, ZNF195, KAZN, TLL1, NMNAT1, MAP6, ALK, ADGRL4, OR52W1, ZFP69, GRPEL1, BTBD6, ABCC1, PSMF1, G6PC1, FANCL, DNER, RMND1, BLOC1S6, PPP1R42, MATR3, FOXF2, OR10V1, SLC1A5, SLC16A14, HAS2, METTL8, TPST1, PTPRA, KCNB1, KDM1A, CPSF4, CRYZL1

Column: Table_1.xlsx-DEG_ATRX-Unnamed_72
Caption: study, we select the top 10, 20, 30, 50, 100, and 150 DERs (see **Supplementary Table 1**)  Click here for additional data file
Genes (69): TRPT1, ABCC1, MTUS1, SLC16A14, NAV1, FANCL, KRT20, PRICKLE3, CLCN7, COL24A1, GJA9, SLC1A5, ZC2HC1A, DNER, PTPRA, ADGRL4, DYNC1I1, SLC15A3, KIR2DS4, DYM, ZNF195, KCNB1, GLB1L2, OR10P1, DAGLA, BLOC1S6, SPACA4, HAPSTR1, ZFP69, CRP, TGFBR3L, GRPEL1, NLRC4, GCG, PVR, DYNLRB1, ZNF680, MGST2, PEX5, G6PC1, SAXO6, LRRC55, NSMCE2, OTUD1, KAZN, PET100, PSMF1, UBE2Q1, POU2F2, LIPI, LVRN, RAB6B, RBM27, HACD2, HNRNPA3, SBK2, HCN2, NIF3L1, SMAD7, PHACTR3, MATR3, GCNT1, RBM28, TPST1, CHFR, MELTF, G6PC2, CHMP4B, GLIS2

Column: Table_1.xlsx-DEG_ATRX-Unnamed_73
Caption: study, we select the top 10, 20, 30, 50, 100, and 150 DERs (see **Supplementary Table 1**)  Click here for additional data file
Genes (68): EDDM3A, TGFBR3L, HAS2, CHRDL2, FANCL, MGST2, BEX1, PC, OR2B11, FAM194C, GCG, RAB6B, CCDC149, SLC25A16, PRICKLE3, LAMTOR1, METTL8, DYM, YIF1B, LVRN, PPP1R15B, HAPSTR1, CHLSN, SMPD1, PVR, DNAJC27, CHMP4B, MATR3, NLRC4, C6orf89, GABRB1, BLOC1S6, HNRNPA3, FOXF2, NMNAT1, LRRC55, SLC25A21, PKHD1, RAB25, CCDC183, CCDC14, PTH, ADGRL4, TPD52L3, DYNLRB1, TP73, OR4L1, NAT8, SLC1A5, RFK, MTUS1, DYNC1I1, ZNF195, SPANXA2, PLTP, MLN, PSMF1, PHACTR3, INTS4, OTUD1, SMAD7, ARMC2, CLDN9, ADH5, ST8SIA2, TPST1, NSMCE2, HACD2

Column: Table_1.xlsx-DEG_ATRX-Unnamed_74
Caption: study, we select the top 10, 20, 30, 50, 100, and 150 DERs (see **Supplementary Table 1**)  Click here for additional data file
Genes (65): COL24A1, CLDN9, TRPT1, CTSZ, TGFBR3L, PSMF1, ARMC2, YIF1B, NSMCE2, CLCN7, CRYBB3, G6PC1, SMYD5, ABCC1, FABP12, SLC15A3, DNER, ZNF132, C18orf21, WDR73, RAB25, NLRC4, TGM4, KIR2DS4, MT1A, OR10P1, SLC25A16, MLN, TP73, LVRN, PVR, PLXND1, AIPL1, DYNC1I1, PTH, SPNS2, FANCL, CMTR2, PTPRA, KAZN, CHFR, NIF3L1, A1CF, CHRDL2, MELTF, SLFN11, TPST1, GLB1L2, CCDC14, OTUD1, DYNLRB1, SBK2, RMND1, MGST2, SAT2, SLC16A14, BLOC1S6, FOXF2, GLIS2, BTBD6, PLTP, MAP7D3, KCNB1, ZNF195, LAMB4

Column: Table_1.xlsx-DEG_ATRX-Unnamed_75
Caption: study, we select the top 10, 20, 30, 50, 100, and 150 DERs (see **Supplementary Table 1**)  Click here for additional data file
Genes (64): MLN, GLB1L2, NSMCE2, COL27A1, OR10P1, HAS2, METTL8, WDR73, MSS51, SLC1A5, PHACTR3, OR2B11, YIF1B, IRAK1BP1, PPP1R42, CMTR2, HNRNPA3, PTH, TPST1, CHLSN, ADGRL4, DYNLRB1, FOXF2, PRICKLE3, CHMP4B, PET100, MED1, SERTAD2, POU2F2, ADH5, CACNB1, HCN2, DNER, MOG, ARMC2, TAL2, SMYD5, SLC15A3, MELTF, FBXO40, OR52W1, SMAD7, PTPRA, PTGR1, TP53INP2, UBE2Q1, FETUB, ACAT1, PLTP, LVRN, NIF3L1, AIPL1, PRKAB2, MROH9, PEX5, FABP12, NLRC4, ZNF195, SLC25A16, TLL1, CHRDL2, PLXND1, MATR3, SLC16A14

Column: Table_1.xlsx-DEG_ATRX-Unnamed_76
Caption: study, we select the top 10, 20, 30, 50, 100, and 150 DERs (see **Supplementary Table 1**)  Click here for additional data file
Genes (69): OR2B11, KIR2DS4, HCN2, ALK, MGST2, SBK2, PRR32, CLDN9, SLC25A21, CCDC149, SLC36A2, SLC16A14, FOXF2, MAPK13, HAPSTR1, MED1, CTSZ, DTX3, ETDB, G6PC2, TMEM132A, RBM27, ADGRL4, HNRNPA3, POU2F2, DNER, MTUS1, SLC15A3, CCDC14, CRYZL1, NMNAT1, ATP8B2, COL27A1, SLC1A5, LAMTOR1, GEMIN5, INTS4, ZMYM1, TGFBR3L, SLC25A16, BLOC1S6, RMND1, FABP12, LLGL2, ZFP69, PSMF1, HACD2, PET100, DYNLRB1, ZNF132, PTPRA, ARK2N, TKTL1, TP73, UBE2Q1, CMTR2, GCG, OR10P1, SPACA4, AZU1, MELTF, PPP1R42, TP53INP2, NLRC4, LRRC55, SLC22A4, C18orf21, CLCN7, DYNC1I1

Column: Table_1.xlsx-DEG_ATRX-Unnamed_77
Caption: study, we select the top 10, 20, 30, 50, 100, and 150 DERs (see **Supplementary Table 1**)  Click here for additional data file
Genes (67): SLC15A3, DYNLRB1, SLC36A2, SLC25A21, GLB1L2, FOXF2, TAL2, HCN2, TKTL1, NPAS3, GM2A, SYTL3, MELTF, PSMF1, CLDN9, GCG, CHFR, COL24A1, GCNT1, OR52W1, PRICKLE3, PLXND1, KISS1, SLC25A43, HIGD1C, G6PC1, SAT2, SMAD7, TNRC6A, C18orf21, KRTAP10-2, UBE2Q1, SMYD5, PHACTR3, HNRNPA3, DYNC1I1, PPP1R42, OTUD1, CCT6A, A1CF, CPSF4, FBXO40, LCLAT1, LRRC55, CCDC54, DNER, YIF1B, IGDCC3, ARMC2, MTUS1, METTL8, DOLPP1, NSMCE2, HAS2, CACNB1, AZU1, SLC1A5, AIPL1, FABP12, LLGL2, NAV1, LCN1, ZMYM1, H3-4, HACD2, CTSZ, KAZN

Column: Table_1.xlsx-DEG_ATRX-Unnamed_78
Caption: study, we select the top 10, 20, 30, 50, 100, and 150 DERs (see **Supplementary Table 1**)  Click here for additional data file
Genes (61): C1orf162, HCN2, SMAD7, C18orf21, LAMB4, CLDN9, G6PC1, COX8C, HMBS, IRAK1BP1, ARMC2, MAPK13, MED1, PLXND1, PPP1R42, CHFR, CMTR2, WDR73, ABCC1, FAM184B, DYM, CLCN7, APOBEC3G, YIF1B, ZMYM1, CRYBB3, A1CF, SMYD5, ZNF195, LIPI, PVR, SLC16A14, RFK, ATP8B2, FOXF2, PC, TRPT1, SLC25A16, RAB6B, PSMF1, GLB1L2, MELTF, CHRDL2, KRT20, FAM194C, HS3ST3B1, OTUD1, TGFBR3L, FABP12, C6orf89, UBE2Q1, PLTP, NMNAT1, GOLGA8R, SLC15A3, HNRNPA3, MGST2, RBM27, TPST1, NSMCE2, LIN28B

Column: Table_1.xlsx-DEG_ATRX-Unnamed_79
Caption: study, we select the top 10, 20, 30, 50, 100, and 150 DERs (see **Supplementary Table 1**)  Click here for additional data file
Genes (71): PRICKLE3, MATR3, UBE2Q1, FOXF2, ANKIB1, CRYZL1, PVR, PHACTR3, H3-4, NLRC4, AKNAD1, FETUB, SLFN11, LVRN, LLGL2, PLTP, ADH5, SMYD5, TGM4, TGFBR3L, RESP18, LAMTOR1, PTH, GCNT1, YIF1B, GRPEL1, PLEKHS1, HAS2, DYM, METTL8, ARHGAP27, COL24A1, PSMF1, TKTL1, ZFP69, ARMC2, BEX1, OTUD1, NMNAT1, CRYBB3, ZW10, CLDN9, OR52W1, RAB25, CMTR2, MELTF, CCDC14, GEMIN5, ZNF195, SLC16A14, HACD2, CHFR, HCN2, SLC15A3, FANCL, SAT2, PPP1R42, DYNLRB1, SLC25A43, ZMYM1, DNAH5, GLB1L2, SLC25A16, ZNF132, SLC1A5, MED1, A1CF, SMAD7, HNRNPA3, ETDB, DAGLA

Column: Table_1.xlsx-DEG_ATRX-Unnamed_80
Caption: study, we select the top 10, 20, 30, 50, 100, and 150 DERs (see **Supplementary Table 1**)  Click here for additional data file
Genes (70): PTGR1, CPSF4, DNA2, ZMYM1, MLN, PVR, RMND1, PLXND1, DYNLRB1, LRRC55, NLRC4, CBFA2T2, SLC36A2, BLOC1S6, CHFR, RAB6B, CACNB1, MTUS1, CMTR2, ETDB, ARHGAP27, OPN1SW, SLC25A16, SDCBP2, MAPK13, PSMF1, HS3ST3B1, COL24A1, MGST2, C1orf162, PTH, TP53INP2, YIF1B, NIF3L1, KAZN, FOXF2, DAGLA, PPP1R42, NAT8, KCNB1, PHACTR3, PET100, DYNC1I1, CCDC14, SLC25A21, DTX3, A1CF, ABCC1, PLTP, GLB1L2, OR52W1, PITX2, NSMCE2, RRS1, SLC1A5, APOBEC3G, FBXO40, SLC15A3, MT1A, LGALS7B, DNER, HAPSTR1, ARMC2, HNRNPA3, OR2B11, SLC16A14, LVRN, TLL1, PLEKHS1, PC

Column: Table_1.xlsx-DEG_ATRX-Unnamed_81
Caption: study, we select the top 10, 20, 30, 50, 100, and 150 DERs (see **Supplementary Table 1**)  Click here for additional data file
Genes (62): TAL2, HCN2, CEP70, UBE2Q1, DYNLRB1, PET100, KAZN, SLC16A14, NLRC4, DNA2, HNRNPA3, BLOC1S6, BPNT1, HAS2, LIN28B, PLTP, ADH5, HACD2, LVRN, PPP1R42, MT1A, TP73, ADGRL4, LRRC55, LCN1, PVR, HAPSTR1, RBM27, CLDN9, ZFP69, TPST1, SBK2, ZNF680, NMNAT1, INTS4, TPST2, PEX5, GLB1L2, A1CF, SLC25A43, GRPEL1, PHACTR3, MAP6, DYM, HS3ST3B1, CHRDL2, TP53INP2, FOXF2, SMYD5, GLIS2, PRICKLE3, MGST2, MLN, SLC15A3, PPP1R15B, MOG, SLC1A5, TRPT1, ZNF195, MSS51, OR10P1, WDR73

Column: Table_1.xlsx-DEG_ATRX-Unnamed_82
Caption: study, we select the top 10, 20, 30, 50, 100, and 150 DERs (see **Supplementary Table 1**)  Click here for additional data file
Genes (69): HACD2, PRICKLE3, YIF1B, G6PC1, LRRC55, ST8SIA2, DNAJC27, SSNA1, STK31, PHACTR3, MTUS1, ADGRL4, PRKAB2, CHFR, INTS4, ABCC1, DAGLA, A1CF, SLC25A43, NAT8, SMYD5, KAZN, MATR3, OR10P1, MGST2, KRT20, KCNB1, OR7A17, OR10V1, RBM27, UBE2Q1, UBE2D2, RAB25, AZU1, HNRNPA3, SEMA4D, GK5, TAS1R1, NIF3L1, H3-4, SBK2, CTSZ, PCDHB7, ZNF195, PPP1R42, GLB1L2, HAS2, TGFBR3L, CMTR2, CCT6A, PTH, TNRC6A, CLCN7, FOXF2, PLTP, GCG, PTPRA, SLFN11, MYPOP, ADH5, SLC22A4, MAPK13, CHRDL2, ZNF132, LLGL2, HIGD1C, MAP6, C18orf21, NMNAT1

Column: Table_1.xlsx-DEG_ATRX-Unnamed_83
Caption: study, we select the top 10, 20, 30, 50, 100, and 150 DERs (see **Supplementary Table 1**)  Click here for additional data file
Genes (72): SLC36A2, PTH, CX3CL1, WDR73, GLB1L2, SLC16A14, BPNT1, ADGRL4, TRPT1, SLC25A16, TGFBR3L, DYNC1I1, SAT2, BTBD6, BLOC1S6, INTS4, CCDC14, YIF1B, COL24A1, FBXO40, MT1A, MED1, MS4A2, SMYD5, GALT, ZNF132, PVR, NMNAT1, OTUD1, KRT20, GRPEL1, TAP2, FAM194C, ADH5, ABCC1, MGST2, NLRC4, SLC1A5, SEMA4D, HACD2, ACAT1, DAGLA, ZW10, MELTF, FOXF2, RAB6B, TAL2, NSMCE2, LVRN, KIR2DS4, SBK2, FANCL, ARHGAP27, DNA2, ANKRD31, A1CF, LRRC55, GABRE, PRICKLE3, TPD52L3, CLDN9, OR52W1, LINGO2, TP73, CHMP4B, SLC25A43, ZC2HC1A, CLCN7, TPST1, PLTP, FBXO4, DYNLRB1

Column: Table_1.xlsx-DEG_ATRX-Unnamed_84
Caption: study, we select the top 10, 20, 30, 50, 100, and 150 DERs (see **Supplementary Table 1**)  Click here for additional data file
Genes (74): TP73, MELTF, MTUS1, SLFN11, LAMTOR1, SLC36A2, HS3ST3B1, KRT20, TPST1, LIN28B, CRYZL1, HACD2, CLDN9, RFK, EIF3D, FBXO40, PHACTR3, PLXND1, A1CF, ACAT1, INTS4, ZNF195, NSMCE2, DYNLRB1, ABCC1, NMNAT1, FAM184B, AIPL1, DNER, PVR, CCDC14, NPAS3, PTH, GGTLC2, OTUD1, C18orf21, GEMIN5, PSMF1, ARMC2, C20orf96, H3-4, CCDC54, SLC15A3, KIR2DS4, CHFR, CCT6A, MT1A, ADH5, SMYD5, GLIS2, CTSZ, YIF1B, OR10V1, CLCN7, UBE2Q1, SLC1A5, TGFBR3L, AZU1, CYB5R2, SSNA1, MSS51, LCN1, LRRC55, PRICKLE3, FABP12, SLC16A14, HAS2, PCDHB7, OR52W1, KISS1, MYPOP, SMAD7, HNRNPA3, DYNC1I1

Column: Table_1.xlsx-DEG_ATRX-Unnamed_85
Caption: study, we select the top 10, 20, 30, 50, 100, and 150 DERs (see **Supplementary Table 1**)  Click here for additional data file
Genes (70): DYM, ADGRL4, DYNLRB1, MAP7D3, REM1, TPST1, GGTLC2, HACD2, NLRC4, ADH5, CLCN7, LIN28B, PTH, PLTP, AIPL1, BEX1, OR10P1, HNRNPA3, ACAT1, SLC25A43, COL24A1, SLC36A2, LCN1, SAT2, SLC16A14, KRT20, CX3CL1, GALT, ZW10, CLDN9, IRAK1BP1, GCNT1, MSS51, METTL8, PACC1, SPNS2, OR10V1, PHACTR3, HAPSTR1, DNER, MLN, MELTF, MGST2, PPP1R42, SMYD5, TMEM132A, SORD, MTUS1, GCG, OTUD1, HCN2, RAB25, YIF1B, LVRN, CD300LF, ZMYM1, DNAH5, CRYZL1, NMNAT1, PET100, SMAD7, CRYBB3, CBFA2T2, ESS2, FOXF2, INTS4, CTSZ, ABCC1, TLL1, G6PC1

Column: Table_1.xlsx-DEG_ATRX-Unnamed_86
Caption: study, we select the top 10, 20, 30, 50, 100, and 150 DERs (see **Supplementary Table 1**)  Click here for additional data file
Genes (74): A1CF, OR10V1, ALK, CPSF4, KRT20, C1orf162, SMYD5, CMTR2, PRICKLE3, PTH, C6orf89, INTS4, CACNB1, KCNB1, SMPD1, PPP1R15B, SOWAHD, GABRE, ARHGAP27, SMAD7, BLOC1S6, TRIB2, DYM, DNER, TPST1, LIPI, STUB1, GRPEL1, WDR73, ZNF132, DNAJC27, PRAMEF17, KRABD5, HAS2, SLC25A16, LVRN, CTSZ, SLC16A14, PPP1R42, KIR2DS4, AIPL1, MAP6, NMNAT1, PIH1D2, MTUS1, C18orf21, OR10P1, CD36, PLXND1, KISS1, CRYZL1, ATP8B2, SORD, CHFR, RAB6B, DYNLRB1, PTGR1, ADH5, SBK2, IRAK1BP1, DYNC1I1, SLC1A5, PC, RFK, FANCL, SLC25A21, NLRC4, HNRNPA3, CCDC14, PET100, MATR3, ZMYM1, SLC36A2, PSMF1

Column: Table_1.xlsx-DEG_ATRX-Unnamed_87
Caption: study, we select the top 10, 20, 30, 50, 100, and 150 DERs (see **Supplementary Table 1**)  Click here for additional data file
Genes (68): CLDN9, G6PC1, NAT8, PRICKLE3, ZNF132, TRPT1, PTH, GEMIN5, SLC1A5, ALKBH2, TMED6, FOXF2, DNER, CX3CL1, HACD2, PTGR1, PC, LIPI, SLC16A14, TP73, ADGRL4, MYPOP, GLB1L2, NSMCE2, UBE2Q1, IRAK1BP1, SLC36A2, TGFBR3L, PPP1R42, MGST2, LINGO2, RBM27, LLGL2, ZNF195, ARMC2, CTSZ, SMYD5, GGTLC2, OR10P1, TAL2, ADH5, KRABD5, NMNAT1, DYNLRB1, CHFR, SSNA1, PVR, TPST1, CMTR2, SLC15A3, CRYBB3, BEX1, OTUD1, ZFP69, SBK2, PCDHB7, YIF1B, DNAAF9, MELTF, PITX2, GRPEL1, H3-4, TPD52L3, TRIB2, SAT2, FAM194C, DYNC1I1, LRRC55

Column: Table_1.xlsx-DEG_ATRX-Unnamed_88
Caption: study, we select the top 10, 20, 30, 50, 100, and 150 DERs (see **Supplementary Table 1**)  Click here for additional data file
Genes (65): TAL2, ABCC1, DMAP1, KISS1, BLOC1S6, SLC25A21, MGST2, ADH5, GGTLC2, ADGRL4, HIGD1C, ACAT1, ZNF680, POU2F2, TRPT1, HS3ST3B1, CRP, CCDC149, PET100, DYNC1I1, CLDN9, ZMYM1, METTL8, EFNA1, ARMC2, PTH, RAB25, TLL1, ZNF195, AIPL1, SLC25A43, PCDHB7, CCDC54, ANKIB1, CACNB1, YIF1B, GOLGA8R, PHACTR3, KAZN, HNRNPA3, PLTP, COL24A1, MLN, CCDC14, GLB1L2, TPST1, SMAD7, G6PC1, UBE2Q1, CMTR2, KRT20, PLXND1, PTPRA, DYNLRB1, OR2B11, CLCN7, CPSF4, AZU1, SLC1A5, SBK2, CALML4, REM1, PRR22, OR10V1, LLGL2

Column: Table_1.xlsx-DEG_ATRX-Unnamed_89
Caption: study, we select the top 10, 20, 30, 50, 100, and 150 DERs (see **Supplementary Table 1**)  Click here for additional data file
Genes (65): PET100, RBM27, HS3ST3B1, DYNLRB1, OR10P1, SLC15A3, PSMF1, A1CF, ADGRL3, PHACTR3, ABCC1, ZMYM1, TOMM20L, SMAD7, KRT20, CCDC14, LIN28B, MROH9, MTUS1, SLC22A4, PLEKHS1, RESP18, CAB39, MAOB, TGFBR3L, MAP7D3, CHFR, SDCBP2, EFCAB8, HACD2, SLC25A43, APOBEC3G, CD300LF, MELTF, RFK, SLC25A16, GCG, ACAT1, PRICKLE3, PLTP, LIPI, SMYD5, RAB6B, MAP6, MAPK13, HNRNPA3, PVR, GLIS2, TRPT1, ALK, FOXF2, LLGL2, TPD52L3, CMTR2, METTL8, NAT8, PCDHB7, LAMTOR1, NMNAT1, ZNF195, KAZN, ADGRL4, KIR2DS4, YIF1B, GCNT1

Column: Table_1.xlsx-DEG_ATRX-Unnamed_90
Caption: study, we select the top 10, 20, 30, 50, 100, and 150 DERs (see **Supplementary Table 1**)  Click here for additional data file
Genes (76): MATR3, MSS51, TGFBR3L, CCDC54, YIF1B, SETBP1, MAPK13, AIPL1, RFK, UBE2Q1, SLC1A5, CABLES2, PIH1D2, TAL2, METTL8, SBK2, DNA2, SMYD5, PTPRA, GRPEL1, PET100, TRPT1, SCHIP1, TPST1, CLCN7, AZU1, MRGPRD, ABCC1, PPP1R42, KRABD5, DTX3, KAZN, PTGR1, HNRNPA3, CD300LF, PCDHB7, C6orf89, LAMTOR1, HIGD1C, TP53INP2, SLC16A14, LRRC55, GLB1L2, CMTR2, MELTF, SLC15A3, OR2B11, PTBP2, UCKL1, LCN1, TKTL1, ST8SIA2, HCN2, ZFP69, SLC36A2, CCDC149, LIN28B, DYNC1I1, NLRC4, GLIS2, ZC2HC1A, ARHGAP27, ADH5, SMYD1, MAP6, OR10P1, MED1, CHRNG, NPAS3, INTS4, ETDB, A1CF, ADGRL4, PTH, DMAP1, H3-4

Column: Table_1.xlsx-DEG_ATRX-Unnamed_91
Caption: study, we select the top 10, 20, 30, 50, 100, and 150 DERs (see **Supplementary Table 1**)  Click here for additional data file
Genes (67): CHRDL2, AIPL1, ANKIB1, FOXF2, UCHL1, GOLGA8R, TAL2, DYNLRB1, GCNT1, TSNARE1, PRICKLE3, PHACTR3, CCDC14, CPSF4, SLC25A43, DYNC1I1, SLC15A3, SLC16A14, SLC1A5, MLN, GLB1L2, CAPN12, HAS2, ABCC1, SLC25A16, CD300LF, PGP, OR2B11, CPEB1, ARK2N, SLFN11, KAZN, ZFP69, H3-4, A1CF, SAT2, TRPT1, CHFR, PTH, OR52W1, TP53INP2, PITX2, LAMB4, PSMF1, HCN2, CLCN7, PET100, TKTL1, CTSZ, MAP6, LIPI, NLRC4, CHMP4B, ZNF132, MROH9, NIF3L1, LIN28B, FANCL, TGFBR3L, G6PC1, MELTF, FBXO4, FABP12, DAGLA, CEP70, SLC25A21, PPP1R42

Column: Table_1.xlsx-DEG_ATRX-Unnamed_92
Caption: study, we select the top 10, 20, 30, 50, 100, and 150 DERs (see **Supplementary Table 1**)  Click here for additional data file
Genes (65): GCNT1, WDR73, PPP1R42, MAP6, DNAJC27, HACD2, NSMCE2, A1CF, SLC16A11, SLC25A16, APOBEC3G, DYM, PLTP, OR52W1, OTUD1, KAZN, CCT6A, SLC36A2, OR10P1, MLN, MELTF, HCN2, CMTR2, RAB6B, SLC25A21, CACNB1, CAB39, GLIS2, MTUS1, ZNF132, SLC16A14, PITX2, TGFBR3L, SLC1A5, ZNF195, CHFR, TPST2, NLRC4, C1orf74, CEP55, ADGRL4, CRYZL1, PTPRA, CTSZ, TRPT1, AIPL1, LLGL2, PTH, H3-4, ADH5, HMBS, PPP1R15B, TPST1, MGST2, SMYD5, C20orf96, FOXF2, MAOB, TUT7, PET100, LIN28B, ZFP69, RBM27, GCG, PLXND1
